Source: Rummagene, which extracts columns of genes from supplementary tables. Genes are given as human symbols even where the study used another organism, and not in the table's order.

Genes (6): RPS7, RPS5, RPS18, RPS21, RPL9, RPS27A
Column: 41598_2025_Article_85162.nxml-Table_1-Gene_symbol

Genes (7): GATA2, HINFP, FOXC1, FOXL1, TFAP2C, SREBF1, NR3C1
Column: 41598_2025_Article_85162.nxml-Table_2-TFs

Genes (89): ARHGAP9, RPS9, TMEM154, SYTL3, RPL31, RPS6KA5, ATP6V0B, RPS5, ASAH1, RPL34, HLA-DPB1, RPS7, HLA-G, VMP1, PREX1, TCEA3, PRKAA2, DHRS7, HLA-DQA1, PSAP, DUSP1, GABRE, HLA-A, HLA-DMA, RPS3A, GREM1, SLITRK4, OSBPL8, ADGRE5, RPS25, CD79A, NIBAN1, PXN, SLA, RICTOR, KCNJ3, RNF24, IKBIP, BASP1, FOSL2, SOCS3, PRDM1, PSMB9, CMTM6, MIDN, IGF2R, VCAN, ARHGAP25, NAALADL2, RPS27, CD46, LYN, SMAP2, IQGAP1, SDCBP, LYST, EEF1B2, ATF6B, HINT1, TMX4, NAMPT, MYO1F, MYBL1, HLA-F, IL6R, FCGR3A, KLRD1, RPL39, CST7, RPS15A, NPAS3, DDX52, ABCA8, RGS2, H3-3A, USP15, EVI2B, MAP3K2, PASK, ITCH, PTEN, PJA2, RPL41, SNRPD2, B3GNT3, NABP1, STEAP4, SORL1, HLA-DMB
Column: 41598_2025_85162_MOESM1_ESM.docx-1-Gene_symbol

Genes (93): JAML, EBF1, TALDO1, RPL35, BANK1, CEP63, NHSL2, SMCHD1, RPS6, GABRB1, NFIB, CDC42EP3, TRIM22, ARMH1, RPAP2, LRRN3, PHGDH, PDE3A, RPS17, UNC5D, ACTN4, COX7C, SOD2, RPL26, BAZ2B, TGFBR3, INTU, TYMP, RPL9, FBXL5, TUBA1A, COL21A1, RPS20, TPT1, DDX3X, S100A11, FBXO7, CNNM1, RNF149, NEGR1, HSD3B1, PROX1, RPS8, RPS29, BHLHE40, PAX5, STON1-GTF2A1L, MS4A1, HLA-DRB1, GPR85, RPL27, GPRC5A, RPS21, OCIAD2, MRPL3, SIRAL2, PDE1A, RPS10, RPL35A, VASP, S1PR5, ERC2, RPL36A, PRF1, ALOX5AP, LYLDT1, CFLAR, BLOC1S6, SLC2A3, RPL23, ENOX1, FOS, SLCO5A1, SPARCL1, NFAM1, CD52, PTPRE, CEBPB, GABRR3, UBR2, RPS18, CD79B, HSH2D, MBP, EIF4E3, MKRN3, SSH2, IFITM2, LITAF, TAP1, RESF1, RAB11FIP1, RPS27A
Column: 41598_2025_85162_MOESM1_ESM.docx-1-Gene_symbol_1

Paper: PMC12095737
